Paper: PMC3976842
Gene lists read by software from the paper's tables and supplementary files (Rummagene). Names were converted to human gene symbols, whatever the organism studied; row order is not kept.

Column: IJE2014-593982.pdf-5-Mapped_gene_s
Genes (15): ZMIZ1 KCNJ11 KCNQ1 PTPRD TP53INP1 VPS26A GRK5 ANK1 ARAP1 GLIS3 MADD CRY2 FADS1 TCF7L2 SLC30A8

Column: IJE2014-593982.pdf-6-Mapped_gene_s
Genes (15): KLHL42 HNF4A MTNR1B SRR SGCG MC4R CCNQ LAMA1 OASL PEPD FTO RASGRP1 HMG20A IGF1 HNF1B
